Paper: PMC10804933 (part 5 of 19)
Source: Rummagene, which extracts columns of genes from supplementary tables. Genes are given as human symbols even where the study used another organism, and not in the table's order.

Column: mmc1.xlsx-Table_S7-Unnamed_38
Genes (1270): AASS, ABCA12, ABCF2, ABHD12, ABHD15, ABHD3, ACAA2, ACAT2, ACBD7, ACER1, ACP2, ACRV1, ACYP1, ADCK2, ADCY3, ADD3, ADGRA2, ADISSP, ADORA2A, AEN, AFG2A, AGFG2, AHI1, AKT3, ALDH16A1, ALYREF, AMBN, AMPD3, ANGPTL7, ANKRD33B, ANKRD9, ANLN, ANP32B, ANP32E, APEX2, APLF, APOBEC4, APOLD1, ARAP3, ARHGAP11A, ARHGAP11B, ARHGAP19, ARHGAP22, ARHGEF28, ARHGEF39, ARL6IP1, ARSB, ARSK, ASB13, ASB16, ASCL1, ASF1B, ASMTL, ASPM, ASPN, ASRGL1, ASS1, ATAD2, ATAD5, ATG10, ATL2, ATP1B3, ATP8B3, AUNIP, AURKA, AURKB, B4GALT1, B4GALT6, BACE2, BAG3, BARD1, BAZ1A, BAZ1B, BCAM, BCHE, BEND7, BEST3, BIRC5, BLM, BMAL2, BORA, BRCA1, BRCA2, BRI3BP, BRIP1, BRME1, BTBD18, BTG2, BTG3, BTN2A2, BUB1, BUB1B, BUB3, BYSL, C10orf90, C12orf75, C18orf54, C20orf144, C21orf58, C2CD3, C2orf69, C4orf33, C4orf46, C5orf34, C8orf88, C9orf40, CA5A, CABYR, CADM1, CALHM2, CALML4, CAPG, CASKIN2, CASP8AP2, CASTOR1, CATSPERB, CAV3, CBFB, CBX2, CBX5, CCDC134, CCDC15, CCDC150, CCDC178, CCDC18, CCDC200, CCDC34, CCDC77, CCDC8, CCNA1, CCNA2, CCNB1, CCNB1IP1, CCNB2, CCND2, CCNE1, CCNE2, CCNF, CCNJL, CCT6B, CD55, CDAN1, CDC20, CDC23, CDC25A, CDC25B, CDC25C, CDC45, CDC6, CDC7, CDCA2, CDCA3, CDCA4, CDCA5, CDCA7, CDCA7L, CDCA8, CDH24, CDK1, CDK2, CDK5RAP2, CDK6, CDKN2A, CDKN2B, CDKN2C, CDKN3, CDT1, CENPA, CENPC, CENPE, CENPF, CENPH, CENPI, CENPK, CENPL, CENPM, CENPN, CENPO, CENPP, CENPQ, CENPU, CENPW, CEP112, CEP128, CEP131, CEP135, CEP152, CEP192, CEP295, CEP43, CEP44, CEP55, CEP57L1, CEP70, CEP72, CEP83, CEP85, CERS6, CHAF1A, CHAF1B, CHD1L, CHEK1, CHEK2, CHRAC1, CHRNA3, CHRNA5, CHST14, CHST15, CHTF18, CIP2A, CIT, CKAP2, CKAP2L, CKAP5, CKLF, CKS1B, CKS2, CLBA1, CLCF1, CLCN5, CLGN, CLN6, CLSPN, CLUL1, CMC2, CMC4, CMTM8, CNTLN, CNTRL, CNTROB, COL1A2, COL9A1, CORO1C, CPAP, CPM, CPNE7, CPSF1, CPSF3, CRB1, CREB3L2, CREB3L4, CSE1L, CTNNAL1, CTPS1, CTSC, CUZD1, CXXC5, CYB5R5, CYP19A1, CYP27C1, CYYR1, DAPK1, DAPL1, DARS2, DBF4, DBF4B, DBP, DCLRE1B, DCLRE1C, DCP2, DCPS, DDB2, DDIAS, DDX11, DDX39A, DDX47, DEK, DEPDC1, DEPDC1B, DEPDC7, DERA, DESI2, DGKB, DGKH, DHFR, DHFR2, DHRS3, DIAPH3, DIO1, DIPK2A, DLGAP5, DLL1, DLL3, DLL4, DLX1, DLX2, DMC1, DNA2, DNAH11, DNAJB1, DNAJC1, DNASE2, DND1, DNMT1, DOK1, DPAGT1, DPM2, DPY19L4, DRAM1, DRC8, DRICH1, DSCC1, DSEL, DSG2, DSN1, DTL, DTX3L, DTYMK, DUSP10, DUT, DYNC2I2, DYRK4, DZIP1L, E2F1, E2F2, E2F3, E2F7, E2F8, EBF4, ECHDC3, ECI1, ECM2, ECT2, EDA2R, EFCAB11, EFCAB3, EFS, EID3, ELAVL4, ELF2, EMC9, EME1, EMILIN3, EML3, EMP2, EMX2, ENO3, EPB41, EPHA4, EPHB4, ERCC6L, ERF, ERFE, ERI2, ERLIN1, ERVH48-1, ESCO2, ESPL1, ESYT1, EVC2, EXO1, EXOC3L2, EXOG, EZH2, FAABTP, FAAP24, FADS1, FAM111A, FAM111B, FAM114A1, FAM162B, FAM20B, FANCA, FANCB, FANCD2, FANCD2OS, FANCE, FANCG, FANCI, FANCL, FANCM, FAT1, FBLN1, FBLN7, FBXO43, FBXO5, FBXW7, FCGBP, FCHSD1, FEN1, FERMT1, FEZF1, FGF2, FHOD1, FIGN, FIGNL1, FILIP1L, FIRRM, FKBP2, FKBP5, FLT1, FOXM1, FOXN4, FREM2, FRMPD1, FUZ, FYCO1, G2E3, GABRQ, GADD45G, GAL3ST1, GALK1, GALNT12, GALNT13, GALNT14, GALNT7, GAS2L3, GBA1, GCH1, GEM, GEMIN4, GEMIN7, GEN1, GFRA3, GFUS, GGCT, GGH, GINS1, GINS2, GINS4, GJC1, GK, GLA, GLCCI1, GLI2, GLIPR1L1, GLMN, GLP1R, GLRB, GLYAT, GLYATL2, GM2A, GMNN, GMPS, GNG5, GON7, GOT1, GPC4, GPC6, GPR157, GPR171, GPR63, GPR87, GPSM2, GPX8, GRID2IP, GSX1, GSX2, GTPBP2, GTSE1, GXYLT1, H1-1, H1-2, H1-3, H1-4, H1-5, H2AC11, H2AC12, H2AC13, H2AC14, H2AC17, H2AC19, H2AC20, H2AC21, H2AC4, H2AX, H2AZ1, H2AZ2, H2BC11, H2BC14, H2BC15, H2BC3, H2BC9, H3C1, H3C10, H3C12, H3C13, H3C2, H3C3, H3C4, H3C6, H3C8, H4C1, H4C13, H4C15, H4C2, H4C3, H4C8, H4C9, HACL2, HAT1, HAUS4, HAUS8, HCFC1, HDGF, HELLS, HELT, HERC5, HES6, HESX1, HIRIP3, HIVEP2, HJURP, HMG20B, HMGA1, HMGB1, HMGB2, HMGB3, HMGN2, HMGN5, HMMR, HMSD, HNRNPAB, HNRNPL, HNRNPU, HPCA, HPDL, HPRT1, HPS1, HPS6, HROB, HSD17B11, HSPA13, HSPA2, HSPA4L, HSPH1, HTR2B, HUNK, HYLS1, HYOU1, ICMT, IER5L, IFNAR2, IFT122, IGF2BP3, IGFBPL1, IGSF10, IGSF9, IKBIP, IL17RA, IL1A, ILF2, IMPA2, INCENP, ING3, INPPL1, INSM1, IQGAP3, IRF3, ISOC1, ITGA5, ITGAV, ITGB3BP, ITPK1, ITPRIPL1, JADE1, JAM2, JMJD8, JOSD2, KANK2, KCNIP2, KCNIP3, KCNJ2, KCNQ3, KCNRG, KCTD11, KCTD15, KCTD19, KDELR2, KDM4D, KHNYN, KIAA1755, KIF11, KIF14, KIF15, KIF18A, KIF18B, KIF19, KIF1C, KIF20A, KIF20B, KIF22, KIF23, KIF24, KIF2C, KIF4A, KIF7, KLF10, KLHL13, KLHL15, KLRB1, KMT5A, KMT5C, KNL1, KNSTRN, KNTC1, KPNA2, KREMEN1, KRI1, LACTB2, LAGE3, LAMA5, LAPTM4B, LAT2, LATS2, LBR, LCORL, LCTL, LDHA, LENG1, LGALS3, LIG1, LIN52, LIN54, LIN9, LIPI, LIPT1, LMNB1, LMNB2, LMO1, LMO7, LMOD1, LOX, LOXHD1, LPAR6, LRCH4, LRR1, LRRC45, LSM3, LSM4, LSM5, LYPD6, MACROH2A1, MAD2L1, MAGI3, MAMSTR, MANEA, MARS2, MASTL, MATN4, MAZ, MB21D2, MBIP, MBNL1, MBNL3, MBOAT1, MCAM, MCM10, MCM2, MCM3, MCM4, MCM5, MCM6, MCM8, MCUR1, MDK, MED12L, MED18, MEI1, MELK, MEPCE, METAP1D, METTL4, MFAP2, MFNG, MFSD2A, MGARP, MGME1, MID1IP1, MINDY4B, MIS12, MIS18BP1, MKI67, MMS22L, MND1, MORC4, MORN3, MPHOSPH9, MPPE1, MRE11, MRPL23, MTBP, MTFP1, MTFR2, MTHFD1, MTHFD2, MUC16, MXD3, MYB, MYBL1, MYBL2, MYC, MYCBPAP, MYCL, MYH11, MYH15, MYO1B, MYO3A, MYRFL, MZT1, NAA80, NABP1, NANS, NASP, NBPF10, NCAPD2, NCAPD3, NCAPG, NCAPG2, NCAPH, NCAPH2, NDC1, NDC80, NDE1, NDUFAF1, NDUFAF6, NEDD1, NEDD4, NEIL3, NEK2, NEK7, NELL2, NEMP1, NEMP2, NENF, NET1, NEURL1B, NFATC3, NFE2L1, NFIC, NFKBIE, NGLY1, NIF3L1, NKX2-1, NLGN4X, NMNAT3, NMU, NOSTRIN, NOTCH1, NR2E1, NR4A1, NR4A2, NRF1, NRIP1, NSD2, NSMCE4A, NT5DC4, NT5M, NTMT2, NUCKS1, NUDT1, NUDT2, NUDT6, NUF2, NUP188, NUP205, NUP210, NUP35, NUP37, NUP43, NUP50, NUP62CL, NUSAP1, OCEL1, ODF2, OGN, OIP5, OLA1, OLIG2, OMA1, OMD, OPRD1, OPTC, OR5H14, ORAI1, ORC1, ORC6, OSTF1, OTX1, OTX2, OVOL2, OXCT1, P2RY12, P2RY13, P2RY14, PABIR2, PAH, PARP12, PARP2, PARPBP, PASK, PAWR, PAX5, PAX8, PBK, PCBD1, PCBD2, PCDH18, PCLAF, PCNA, PCNT, PCOLCE, PCSK4, PDCL2, PDE3B, PDE8A, PDLIM1, PEG10, PELI3, PEX2, PFAS, PGAM5, PGP, PHF13, PHF19, PHF7, PHGDH, PHLDB2, PHLPP1, PI4K2B, PIDD1, PIEZO2, PIF1, PIGA, PIK3R3, PIM1, PIM3, PIMREG, PIP4K2A, PKIB, PKM, PKMYT1, PKN3, PKP4, PLAC8, PLEKHA2, PLEKHG4, PLIN2, PLK1, PLK4, PLP2, PLSCR1, PLXDC1, PLXND1, PMAIP1, PMEL, PMFBP1, PNP, PNRC2, POC1A, POC5, POGLUT3, POLA1, POLA2, POLD1, POLD3, POLE, POLE2, POLH, POLQ, POP4, POPDC1, POPDC3, POU3F2, PPA2, PPAT, PPIF, PPL, PPM1D, PPM1E, PPP2R3B, PRC1, PRCP, PREB, PRELP, PRIM1, PRIM2, PRKCD, PROM1, PROSER3, PRPS1, PRPS2, PRR11, PRR13, PSRC1, PTCD1, PTER, PTGES3, PTPMT1, PTPN3, PTPN6, PTTG1, PTX3, PUS3, PYCR3, QSER1, RAB13, RAB23, RAB39A, RAB3IP, RABL6, RACGAP1, RAD18, RAD21, RAD51, RAD51AP1, RAD51D, RAD54B, RAD54L, RADX, RAN, RANBP17, RANGAP1, RANGRF, RARRES2, RASD1, RASIP1, RASL10B, RASSF1, RAVER1, RBBP7, RBBP8, RBL1, RBM15, RBM24, RBPMS, RCC1, RCC2, RCCD1, RDM1, RECQL4, REEP4, RELL1, RELT, REXO5, RFC2, RFC3, RFC4, RFC5, RFESD, RFWD3, RFX5, RGS16, RGS19, RGS3, RHBDL3, RHEB, RHEBL1, RHNO1, RHOC, RIBC2, RIC3, RIMS3, RMI1, RMI2, RNASE4, RNASEH2A, RNASEH2B, RND3, RNF168, RNF26, RNFT2, ROBO4, ROR2, RP2, RPA1, RPA2, RPA3, RPP25L, RPS6KA1, RRM1, RRM2, RSRC1, RTEL1, RTKN, RTKN2, RTTN, RUMY1, RUMY2, RUMY3, RUMY4, S100A6, SAC3D1, SACK1D, SAE1, SALL1, SALL3, SAMD13, SAMD9, SAP30, SAPCD2, SASS6, SAXO6, SCARA3, SCLT1, SCLY, SCML1, SCN5A, SDC4, SELENOP, SEMA3E, SEMA5A, SEPHS1, SEPSECS, SERINC5, SERPINB9, SERPINF1, SETD1A, SETD9, SFMBT1, SFR1, SFRP2, SFT2D2, SGO1, SGO2, SH2D6, SH3BP1, SHCBP1, SHD, SHKBP1, SHMT1, SHMT2, SHTN1, SIDT1, SIMC1, SINHCAF, SKA1, SKA2, SKA3, SKIDA1, SKP2, SLC12A7, SLC15A5, SLC16A1, SLC16A4, SLC18A2, SLC1A5, SLC20A1, SLC25A10, SLC25A12, SLC25A13, SLC25A25, SLC25A37, SLC25A40, SLC26A6, SLC29A1, SLC2A4RG, SLC35A4, SLC39A8, SLC43A3, SLC4A2, SLC4A8, SLC7A1, SLC7A3, SLC7A8, SLC9A1, SLC9A2, SLC9A4, SLFN11, SLFNL1, SMAD7, SMARCA2, SMC1A, SMC2, SMC3, SMC4, SMO, SMOC1, SMTN, SNAI2, SNRPB, SNTB2, SNX22, SNX25, SNX5, SORT1, SOX21, SPAG5, SPATA1, SPC24, SPC25, SPDL1, SPIN4, SPMIP4, SPN, SPRTN, SPSB1, SRSF10, SSH3, ST18, ST6GALNAC5, STAG1, STARD8, STIL, STIP1, STK17B, STK26, STK33, STK39, STRIP2, STS, STXBP6, SUGP2, SUPT16H, SUV39H1, SUV39H2, SUZ12, SYDE1, SYTL4, TACC3, TADA2A, TAF8, TAS1R3, TAS2R30, TBC1D31, TBCCD1, TBX19, TCEA3, TDP1, TDRD12, TEAD2, TEAD4, TEDC1, TEDC2, TENT4A, TEX30, TFAP2C, TFDP1, TGFB1I1, TGIF2, THAP9, TICRR, TIMELESS, TJP2, TK1, TMA16, TMC4, TMED5, TMEM106C, TMEM107, TMEM138, TMEM154, TMEM201, TMEM237, TMEM250, TMEM45A, TMEM79, TMEM97, TMPO, TMTC2, TMUB1, TMX1, TNFAIP8, TNFRSF13C, TNFRSF6B, TOE1, TONSL, TOP2A, TOP3A, TOPBP1, TOR3A, TOX3, TP53I13, TPTE2, TPX2, TRAF2, TRAF5, TRAIP, TRIAP1, TRIM13, TRIM45, TRIM56, TRIM59, TRIP10, TRIP13, TRMO, TRMT2B, TROAP, TST, TTF2, TTK, TUBA1B, TUBB4B, TUBB6, TUBB8, TUBG1, TUBGCP3, TUBGCP5, TYMS, UBALD2, UBE2C, UBE2S, UBE2T, UBR7, UCP2, UCP3, UFD1, UGT8, UHRF1, USB1, USP1, USP13, USP18, USP46, USP5, UTP15, VAPB, VAX1, VAX2, VBP1, VIL1, VIP, VIPR2, VRK1, WDHD1, WDR62, WDR72, WDR76, WEE1, XRCC2, XRCC3, XRCC4, XYLB, YBX3, YEATS4, YOD1, YY2, ZBTB18, ZC3HAV1, ZDHHC22, ZFP91, ZGRF1, ZMYND10, ZNF100, ZNF107, ZNF114, ZNF257, ZNF267, ZNF331, ZNF367, ZNF385A, ZNF43, ZNF442, ZNF486, ZNF488, ZNF492, ZNF519, ZNF524, ZNF66, ZNF680, ZNF687, ZNF689, ZNF695, ZNF700, ZNF703, ZNF707, ZNF724, ZNF726, ZNF730, ZNF732, ZNF738, ZNF850, ZNF878, ZNF888, ZNF90, ZNRF2, ZRANB3, ZWILCH, ZWINT, ZYG11A

Column: mmc1.xlsx-Table_S7-Unnamed_39
Genes (1201): AAMP, ABCB7, ABCF3, ABCG1, ABHD1, ABHD17B, ABTB2, ACAP3, ACAT1, ACSF3, ACSL1, ACSM3, ACTL6B, ACVR1C, ACVR2B, ADAM28, ADAM29, ADAMTS10, ADAMTS16, ADAMTS5, ADAMTS7, ADCY10, ADO, AFAP1L1, AFF2, AFF3, AGO1, AGPAT4, AHCY, AHSA1, AIP, AKAP5, AKAP7, AKIRIN2, AKNA, AKR1C1, ALDH1A1, ALDH1L2, ALG12, ALKBH4, AMACR, AMER2, AMER3, AMOTL2, ANAPC15, ANGPTL7, ANKRD13B, ANKRD39, ANKRD50, ANKUB1, ANPEP, ANTXR1, ANXA6, AOAH, AP2M1, AP5M1, AP5S1, AP5Z1, APBA3, ARHGAP23, ARHGEF18, ARHGEF2, ARHGEF3, ARID3B, ARK2C, ARL10, ARL4C, ARL4D, ARMC7, ARMCX1, ARX, ASCL1, ASNSD1, ASPHD1, ASPHD2, ASTN1, ATCAY, ATG4D, ATMIN, ATP7B, ATRIP, ATRNL1, ATXN7L3, ATXN7L3B, B4GALNT1, BACH1, BAHCC1, BAK1, BCL10, BCL11A, BCL11B, BCL2L1, BCL2L15, BCL9, BECN1, BEND4, BEND5, BFSP2, BIRC2, BLOC1S4, BMI1, BMP3, BMPER, BNC1, BOLA2, BORCS6, BRD3, BRD3OS, BRF2, BRINP2, BRMS1, BRPF1, BRPF3, BSN, BTG1, BTRC, C11orf96, C12orf42, C14orf119, C14orf132, C15orf61, C18orf63, C19orf12, C1QBP, C1QTNF7, C1orf216, C1orf50, C2orf66, C8orf82, CACNA1A, CADPS, CAMKK2, CAMSAP1, CAMSAP3, CAPN12, CATSPERD, CATSPERG, CAVIN4, CBFA2T3, CBLB, CBX4, CBX8, CCDC112, CCDC174, CCDC183, CCDC3, CCDC50, CCDC71L, CCDC9B, CCER2, CCNG2, CCNJ, CCSER1, CD24, CD2BP2, CDC14B, CDC42EP3, CDH26, CDK14, CDK5R1, CDK5R2, CDKL5, CDKN1C, CDKN2AIP, CDR2L, CEL, CELA2B, CELF3, CELF5, CELSR2, CELSR3, CEMIP2, CENPB, CEP68, CERK, CERS4, CES2, CFTR, CHCHD10, CHD4, CHGA, CHGB, CHML, CHMP1B, CHMP7, CHST1, CITED2, CKAP4, CLDN12, CLIC2, CLIC4, CLIP2, CLP1, CNGB1, CNKSR1, CNTNAP4, COA3, COL11A1, COL6A3, COMMD3, COMMD5, COMMD8, COPS3, COQ5, CORIN, CORO1A, CORO2B, COX14, CPO, CRACD, CRACR2A, CREB3, CRKL, CRMP1, CRYBG3, CSDC2, CSK, CSRNP2, CSRNP3, CTNNBIP1, CTTNBP2, CUX1, CUX2, CXCL13, CXCR4, CYB561D1, CYB5R1, CYBC1, CYTH1, DACH2, DACT1, DAGLB, DAO, DAZAP2, DBN1, DCHS1, DCLK1, DCLK2, DCLRE1A, DCX, DDX24, DDX47, DDX49, DEDD2, DEXI, DGKI, DIABLO, DIMT1, DIRAS1, DISP2, DLG3, DLGAP4, DLX2, DLX5, DNAAF2, DNAH10, DNAH17, DNM2, DNMT3B, DOCK11, DOLPP1, DOP1B, DPF1, DPYSL3, DPYSL4, DSCAML1, DTD1, DTX1, DUSP1, DUSP4, DYNC1H1, DYNLL2, DYNLT3, E4F1, EAF1, EDC4, EDIL3, EFNA2, EFNB3, EGLN2, EHBP1L1, EHD1, EIF1AD, EIF3K, EIF4A3, ELAVL2, ELFN1, ELMO1, ELOVL1, ELOVL4, ENTREP2, EOLA2, EPHA3, EPHA5, EPHA6, EPN1, EQTN, ERBB4, ERG, ERICH2, ERMAP, ERO1B, ERRFI1, ERV3-1, ERVK3-1, ESRRA, ESRRB, ETS1, EXOC3L2, EXOC8, EXT1, F8A1, FADD, FAM110A, FAM131B, FAM135B, FAM171A2, FAM194C, FAM20A, FAM20C, FAM217B, FAM222A, FAM32A, FAM89B, FANCF, FBRS, FBXL12, FBXL15, FBXL19, FBXL3, FBXO21, FBXO45, FEM1A, FEM1B, FEZ1, FGD3, FHL1, FHL2, FHL3, FIGN, FKBP11, FKBP7, FMO5, FNBP1, FNDC5, FOXO3B, FRAT1, FRAT2, FRMD4A, FRMD5, FSCN1, FTSJ1, FXR2, GAB2, GABARAPL1, GABPB1, GABRB3, GAD1, GADD45A, GALNT17, GARIN1A, GARIN5A, GCC1, GCNT2, GCNT7, GDAP1L1, GEMIN4, GFOD2, GFRA1, GIPR, GIT1, GJB7, GLDN, GLRA3, GMIP, GNAI1, GOLGA7, GORASP1, GPC2, GPD1, GPR153, GPR157, GPR161, GPR19, GPRIN1, GPSM1, GRB2, GRIA4, GRIN2D, GRIP1, GRM2, GRM8, GRWD1, GSTA4, H1-0, H2AC15, H2AC17, H2AC6, H2BC11, H2BC15, H2BC21, H2BC26, H2BC5, H3C12, H4C14, H4C5, H4C8, HCCS, HCFC2, HCN1, HCRT, HDAC11, HDAC5, HECTD3, HECTD4, HECW1, HECW2, HELZ2, HERC1, HERPUD2, HID1, HIP1R, HIVEP3, HNRNPA0, HNRNPA1L2, HNRNPA1L3, HOMER3, HPGD, HPR, HSPA14, HTATIP2, HTATSF1, HTR2C, HYCC1, HYPK, IER5, IFI44, IGDCC3, IGF2BP1, IGLON5, IL12RB2, IL17RA, IL17RD, IMP3, IMPDH1, INA, ING1, INPP5J, INTS5, IRF2BP1, IRF2BPL, IRGM, ISCA2, ITGA10, ITPRIP, JAKMIP2, JARID2, JAZF1, JMJD4, JMJD6, JOSD2, JPH3, JPT1, KALRN, KANK4, KANSL2, KBTBD4, KBTBD6, KBTBD7, KCNC2, KCNF1, KCNN1, KCNQ1, KDM6B, KHDRBS1, KIAA0408, KIAA1958, KIF21B, KIF2A, KIF3C, KIF5A, KIZ, KLF13, KLF7, KLHL11, KLHL12, KLHL17, KLHL7, KLHL9, KLRD1, KRABD2, KSR1, KTI12, L1CAM, LAG3, LAIR1, LAMB4, LAMTOR2, LANCL1, LARP6, LBH, LCMT2, LDAF1, LDB1, LDHAL6A, LDLRAD4, LDOC1, LEAP2, LEO1, LGALS9, LHFPL3, LHX6, LIMK1, LLGL1, LMAN1, LMAN2, LMAN2L, LMBR1L, LONRF3, LRCH2, LRFN4, LRP1, LRP3, LRRC14, LRRC24, LRRC40, LRRC47, LRRC61, LRRFIP1, LRRN1, LSAMP, LURAP1L, LVRN, LYRM9, LZTS1, MACIR, MACO1, MAD2L1BP, MAF, MAF1, MAFB, MAGEF1, MAGI2, MANEAL, MAP1B, MAP1S, MAP2, MAP3K20, MAP7D1, MAPK7, MAPT, MARCKS, MARCKSL1, MASP2, MAST1, MBOAT4, MBP, MCF2L, MED11, MED8, MEF2C, MEGF9, MEX3A, MEX3B, MEX3D, MFSD6, MGAT2, MGAT3, MICAL1, MID1IP1, MIDN, MIEF1, MIEN1, MIMS1, MKRN1, MLLT11, MLX, MMGT1, MMP11, MMP2, MMP24, MMRN2, MOAP1, MOB1B, MOB3B, MOB4, MOSPD1, MRAS, MRPL16, MRPL36, MRPL44, MRPL54, MRPL58, MRPL9, MRPS17, MRPS2, MRPS34, MTCL3, MTMR6, MTX1, MXI1, MYCBP2, MYD88, MYH9, MYT1, NACAD, NAGK, NAMPT, NANOS1, NANOS3, NATD1, NAV3, NBEA, NCAM1, NCBP2AS2, NCBP3, NCOA2, NDUFAF4, NDUFS3, NELL1, NFIL3, NFYA, NGDN, NKAIN1, NKAPL, NKRF, NLE1, NLN, NLRC4, NLRP12, NLRP2, NMNAT2, NMT2, NODAL, NOL4, NOMO2, NOP9, NOVA2, NPAS1, NPAS3, NPIPB7, NR1H3, NR1I3, NRCAM, NREP, NRL, NRXN2, NRXN3, NSG1, NSG2, NTN4, NUAK1, NUB1, NUDT10, NUFIP1, NXPH1, NXPH2, NYAP2, OBI1, OBSCN, ODF2L, OGG1, OLFM3, OPN3, OPTN, OR4D9, OR51D1, OS9, OSBPL5, OSER1, OTOA, P3H1, PABIR1, PAFAH1B2, PAH, PAK2, PAK5, PALM3, PAM, PANX1, PAPSS1, PARP1, PARP8, PBX1, PCCA, PCDH11X, PCDH19, PCDHA10, PCDHA12, PCDHA13, PCDHA3, PCDHA4, PCDHA9, PCDHB10, PCDHB11, PCDHB12, PCDHB13, PCDHB15, PCDHB16, PCDHB2, PCDHB3, PCDHB4, PCDHB7, PCDHGA1, PCDHGA11, PCDHGA12, PCDHGA2, PCDHGA7, PCDHGC3, PCIF1, PDCL, PDE4D, PDE4DIP, PDIK1L, PDP1, PDXP, PDZD7, PDZRN4, PEX12, PFN2, PHACTR3, PHAX, PHETA1, PHF21B, PHF23, PHKA2, PIAS4, PIK3CD, PIM3, PIP4P1, PJA1, PKN1, PLA2R1, PLCL1, PLCXD2, PLEKHJ1, PLEKHO1, PLET1, PLGLB2, PLK3, PLOD3, PLPP5, PLPPR3, PLS3, PLSCR3, PLXNA2, PML, PNMA1, PNPLA1, PODNL1, POGK, POLB, POLG, POLR2C, POU3F3, POU4F1, POU6F1, PPIP5K2, PPP1R14B, PPP1R15A, PPP1R9B, PRELID3B, PREP, PRKAB1, PRKACA, PRKD1, PRKX, PROSER1, PRRG1, PSMC3, PSMC3IP, PTAFR, PTBP3, PTMS, PTPRB, PTPRC, PTPRO, PTPRR, PURG, PUS3, PWWP2B, PXDC1, RAB11FIP1, RAB11FIP4, RAB25, RAB2A, RAB35, RAB3D, RABIF, RAI2, RALA, RAMAC, RANBP6, RAP1GDS1, RAP2B, RARA, RASGRF2, RBM12, RBM15B, RBM18, RBM38, RBM42, RBM44, RBM4B, RBP1, RCOR2, RECK, REEP2, REPS2, RERE, RERG, RETREG2, RFLNB, RGS17, RHCE, RHOBTB2, RHOF, RHOU, RIC8A, RIMS4, RIN2, RINL, RIOX1, RIPOR1, RIPOR2, RND2, RNF113A, RNF122, RNF139, RNF166, RNF24, ROBO2, RPAIN, RPL7L1, RPP25, RPUSD2, RPUSD4, RRAGA, RRAGC, RRS1, RSU1, RTF1, RTF2, RTL5, RTL6, RTL8A, RTL8B, RTN2, RUNDC3A, RUNX1T1, RUSC1, RYR1, SACS, SAMD1, SAMHD1, SANBR, SAP30L, SARM1, SATB1, SBF1, SBK1, SBNO1, SBNO2, SCAF1, SCAMP5, SCD5, SCEL, SCML2, SCNM1, SCRT1, SCRT2, SCYL1, SDHAF1, SEMA6C, SEMA6D, SEMA7A, SENP7, SEPTIN5, SEPTIN6, SEPTIN9, SERF1A, SERINC2, SERPINB9, SERPIND1, SERTAD3, SESN1, SESTD1, SETBP1, SEZ6L2, SF3A1, SFXN3, SH2B2, SH3BGRL2, SH3BGRL3, SH3BP2, SH3BP4, SH3BP5L, SH3KBP1, SHF, SHLD1, SHROOM2, SIAH1, SIAH3, SIPA1L2, SIRT6, SKI, SLAIN1, SLC14A2, SLC25A53, SLC26A4, SLC27A3, SLC32A1, SLC35C1, SLC36A1, SLC45A2, SLC4A4, SLC4A9, SLC61A1, SLC67A2, SLC6A6, SLC7A7, SLC9A4, SLCO4C1, SLCO5A1, SLCO6A1, SLITRK1, SLITRK4, SMARCA5, SMARCB1, SMARCD1, SMG8, SMIM15, SMPD3, SNAI2, SNAP25, SNN, SNTG1, SNX30, SOCS3, SOCS5, SOX1, SOX11, SOX12, SOX4, SP9, SPAG6, SPATA12, SPATS1, SPINK9, SPMIP4, SPNS2, SPON2, SPRED3, SPRN, SPRYD3, SPSB4, SPTBN2, SRRD, SRRM3, SRRM4, SSBP4, SSH2, SSR1, SSR2, ST6GAL1, ST7, ST8SIA2, ST8SIA4, ST8SIA5, STEAP1B, STK16, STK38, STMN2, STX19, STXBP5L, SUPT4H1, SUSD1, SV2C, SVBP, SVOP, SYF2, SYNDIG1, SYT1, TACO1, TAF1A, TAF7, TAGLN3, TAPBPL, TAS2R31, TBC1D10B, TBCCD1, TBL3, TCF12, TCF4, TEK, TENM3, TENM4, TET2, TEX11, TEX15, THAP11, THAP7, THSD7B, TIAM2, TIGD5, TIMM29, TINF2, TIPARP, TLE1, TLE5, TLE6, TLNRD1, TM2D2, TM6SF2, TMBIM1, TMCO6, TMEFF1, TMEM108, TMEM121B, TMEM123, TMEM127, TMEM131L, TMEM151B, TMEM167B, TMEM169, TMEM181, TMEM185A, TMEM203, TMEM213, TMEM242, TMEM255A, TMEM265, TMEM272, TMEM39B, TMEM81, TMPRSS11A, TMPRSS7, TNFAIP2, TNK1, TOMM40L, TOX, TOX2, TP53INP2, TPGS2, TPTE, TRAF4, TRAPPC4, TRERF1, TRIM11, TRIM28, TRIM3, TRIM36, TRIM58, TRIM61, TRIOBP, TRMO, TRMT6, TRPV4, TSC22D2, TSGA13, TSHZ3, TSLIG3C, TSPAN11, TSPAN16, TSPAN17, TSPYL1, TSR3, TTBK1, TTC21B, TTLL11, TTLL2, TUBA1A, TUBB2B, TUBB3, TUBB4A, TUSC1, TUSC2, TWF2, TWNK, TXNRD3, TYK2, UBE2Q1, UBE2Q2, UBE2QL1, UBL4A, UBTD2, UBTF, UCK1, UCP1, UGDH, UNC119B, UNC13B, UNC45A, UNC5D, UPB1, UPK3BL2, USF1, USP27X, USP33, VAMP8, VASH2, VAT1, VCF1, VGLL4, VPS37D, VSNL1, VTA1, VWCE, WDR44, WDR55, WDR86, WRN, XKR7, XKR8, XYLT1, YAF2, YIPF3, YRDC, YWHAG, ZBED1, ZBTB17, ZBTB2, ZBTB33, ZBTB39, ZBTB40, ZBTB41, ZBTB46, ZC3H10, ZC3H13, ZCCHC12, ZEB2, ZFAND5, ZFP28, ZKSCAN1, ZKSCAN7, ZNF117, ZNF174, ZNF175, ZNF182, ZNF195, ZNF208, ZNF223, ZNF225, ZNF254, ZNF281, ZNF3, ZNF304, ZNF319, ZNF322, ZNF35, ZNF358, ZNF408, ZNF426, ZNF445, ZNF48, ZNF490, ZNF518B, ZNF525, ZNF536, ZNF555, ZNF578, ZNF608, ZNF618, ZNF619, ZNF620, ZNF627, ZNF629, ZNF660, ZNF668, ZNF687, ZNF69, ZNF691, ZNF696, ZNF697, ZNF699, ZNF71, ZNF737, ZNF74, ZNF740, ZNF763, ZNF764, ZNF772, ZNF778, ZNF8, ZNF813, ZNF821, ZNF836, ZNF841, ZNF845, ZNF878, ZNF879, ZPLD1, ZSCAN12, ZSCAN2, ZSCAN20, ZSCAN23, ZSCAN9, ZSWIM3, ZSWIM4, ZSWIM5, ZXDA

Column: mmc1.xlsx-Table_S7-Unnamed_40
Genes (1113): AATF, ABAT, ABCC2, ABCG1, ABHD12B, ABHD17B, ABHD4, ABLIM2, ABRACL, ACADS, ACER2, ACSL5, ACSM3, ACTB, ACTG1, ACVR2B, ADA2, ADAM18, ADAM29, ADAMTS10, ADAMTS4, ADAMTS5, ADAMTS7, ADCK2, AFAP1, AFF2, AIP, AKNA, AKNAD1, AKR1B1, AKR1C1, ALDH1A1, ALKBH7, AMACR, AMH, ANAPC15, ANGPT2, ANGPTL3, ANKLE1, ANKMY2, ANKRD13B, ANKRD30B, ANKRD39, ANKRD50, ANKUB1, ANO8, ANTXR2, ANXA9, APEH, ARAP3, ARC, ARFGEF3, ARHGAP18, ARHGAP23, ARHGAP27, ARHGEF2, ARHGEF3, ARHGEF7, ARID3B, ARL10, ARL2BP, ARL4C, ARL4D, ARMC5, ARMC7, ARPC4, ARX, ASAP1, ASPHD1, ASS1, ASTN1, ATAD2B, ATCAY, ATOSB, ATP11B, ATP5F1B, ATP6V0A1, ATP6V0D1, ATP6V1F, ATP8B3, B3GALT1, BAG1, BAHCC1, BAZ1A, BAZ2B, BCL11A, BCL11B, BCL2L1, BCL7A, BEST1, BEST3, BFSP1, BFSP2, BMP3, BNIP1, BOLA2, BOP1, BRINP2, BRK1, BRSK2, BTF3, BTRC, BYSL, BZW1, C10orf88, C11orf58, C11orf96, C14orf132, C14orf93, C17orf75, C19orf12, C1QTNF7, C22orf23, C2orf66, C3orf49, CABLES1, CACNG1, CACNG4, CADM4, CADPS, CALU, CAMK1, CAMKK2, CAPG, CAPN5, CAPNS1, CAPS, CARD14, CARD18, CARM1, CATSPERD, CATSPERG, CATSPERQ, CAVIN4, CBFA2T3, CBX1, CBX2, CBX8, CCBE1, CCDC136, CCDC167, CCDC28B, CCER2, CCL5, CCM2, CCNG2, CCNJ, CCSAP, CCSER1, CD24, CDCA7, CDIPT, CDK2AP2, CDKL5, CDKN1B, CDKN1C, CDKN2B, CDR2L, CDV3, CECR2, CELF3, CELSR3, CEMIP2, CEP170B, CERK, CETN2, CFAP68, CHCHD4, CHD4, CHD7, CHMP1B, CHMP2A, CHRNA3, CHRNB2, CHUK, CIAO2A, CITED2, CLDN15, CLIC2, CLIC4, CMC4, CMKLR2, CNDP1, CNGB1, CNNM4, CNTD1, COL19A1, COMMD6, COPE, CORO1A, CORO1C, CORO2B, CORO7, COX14, COX7A2L, COX7C, CRABP1, CRACD, CRB1, CREB3, CREM, CRMP1, CRYM, CSDC2, CSNK1E, CSRNP3, CTNNBIP1, CUX2, CXCL13, CYP19A1, CYP4F22, CYTH2, DACH2, DAGLB, DAO, DAPK1, DAZAP2, DBN1, DCHS1, DCK, DCLK2, DCPH1, DCX, DDX19B, DDX20, DDX49, DENND11, DENND1B, DGKB, DGKI, DHRS7B, DIMT1, DIO2, DLG3, DLGAP2, DLGAP3, DLGAP4, DLL3, DLX2, DLX6, DMAC2, DNAH3, DNAJC6, DNASE1L1, DNMT3B, DOCK11, DOP1B, DPYSL2, DPYSL4, DSC2, DSCAML1, DTD1, DYNC1H1, DYNC1LI1, DYNLL2, DYNLT3, E2F4, EBLN2, EDARADD, EDIL3, EEF1A1, EFNA2, EFNA5, EFS, EHD1, EIF5A, EIF6, ELAVL2, ELAVL4, ELF2, ELMO3, ELOVL1, ELOVL4, EMC6, ENDOG, ENPP1, ENPP6, EOLA1, EPHA5, EPS8L1, EQTN, ERBB4, ERG, ERICH2, ERO1B, ERV3-1, ESRRA, ESRRB, ETV1, EXOC8, EYA1, F8A1, F8A3, FAM149A, FAM20C, FAM229A, FANCF, FARP1, FBN3, FBXO42, FBXW10B, FDXACB1, FEM1B, FERMT1, FEZ1, FGD3, FGF22, FGF5, FGF9, FHL1, FHL2, FIBP, FIGN, FKBP3, FKBP7, FLNC, FNBP1L, FNDC5, FOCAD, FOXN3, FOXO3B, FOXO6, FRAT1, FRAT2, FRMD4A, FRYL, FSCN1, FTSJ3, FUT4, G6PD, GABPB1, GAD1, GAD2, GADD45A, GADD45G, GAL3ST4, GALNT10, GALNT14, GAP43, GARIN1A, GARIN5A, GDAP1, GDAP1L1, GGPS1, GHITM, GLB1L, GLCCI1, GLRX5, GOLGA6L10, GOLGA7, GOT2, GPC2, GPD1, GPR153, GPR171, GRAMD1A, GRIA1, GRIA3, GRIA4, GRIK4, GSE1, GSTA4, GSTM2, GXYLT1, H1-0, H1-10, H2AC15, H2AC7, H2AC8, H2BC11, H2BC15, H2BC21, H2BC5, H3-3A, H3C12, H4C1, H4C11, H4C14, HACD4, HCCS, HDAC11, HDAC2, HDAC5, HDDC2, HECTD3, HERPUD2, HID1, HIGD1C, HIGD2A, HIP1, HMGA1, HMGB3, HNRNPA1, HNRNPA1L3, HNRNPK, HOMER3, HPR, HSBP1L1, HSD17B1, HSF5, HTATIP2, IFI44, IGDCC3, IGF2BP1, IGLON5, IGSF21, IL17RA, IL17RD, IL20RB, IMPDH1, INA, INKA2, IQCM, IQGAP1, IRF2BP1, JAZF1, JOSD2, JPH3, JPT1, KALRN, KANK4, KATNA1, KCND3, KCNH8, KCNK6, KCNN1, KCNQ1, KCNS3, KCTD13, KCTD2, KDM1B, KDM4B, KDM7A, KEAP1, KIAA0408, KIAA1755, KIAA1958, KIF19, KIF21B, KIF2A, KIF5A, KITLG, KIZ, KLF13, KLF7, KLF8, KLHL13, KLHL2, KLHL24, KLHL29, KLHL7, KLHL8, KMT2D, KRABD2, KRABD5, KREMEN1, KSR1, KTI12, LACTB, LAG3, LAMB1, LAMB3, LAMB4, LAMTOR3, LANCL1, LARGE1, LBH, LDB1, LDHAL6A, LEFTY1, LENG1, LGALS8, LGI1, LHFPL3, LHX6, LIMD2, LIMK1, LINC02798, LLGL2, LLPH, LMBR1L, LMO4, LONRF3, LOXHD1, LPIN1, LRCH2, LRFN2, LRFN5, LRGUK, LRP1, LRRC40, LRRC59, LRRC66, LRRFIP1, LSAMP, LYPLA2, LZTS1, MACO1, MAD2L1BP, MAF1, MAFB, MAMSTR, MAP1B, MAP1LC3B, MAP3K20, MAP4K4, MAP7D1, MAPK10, MAPK4, MAPK7, MAPKAPK2, MARCKS, MARCOL, MBIP, MBOAT4, MDH2, MED17, MED8, MEGF9, MEST, MEX3A, MEX3D, MFSD6, MICAL1, MIDN, MIOS, MLLT11, MLXIP, MMGT1, MMP11, MMP17, MMP21, MMRN2, MOB1B, MOB3B, MON1A, MON1B, MOXD1, MPND, MPZ, MRPL9, MSANTD3, MTCL3, MTRFR, MYB, MYH9, MYL12B, MYL6, MYO18A, MYO1B, MYO9B, MYRFL, MYT1, NAP1L5, NAT16, NAV3, NBEA, NBPF1, NCAM1, NCK2, NCOA2, NDUFA8, NEDD4L, NEURL4, NFE2L3, NFYA, NIBAN2, NIPSNAP3A, NISCH, NKRF, NKX2-1, NLRP12, NMNAT2, NMT2, NOC4L, NOCT, NOL4, NOL4L, NOP10, NOP2, NOX4, NPFF, NPIPA2, NPIPB13, NPIPB15, NPPA, NPTXR, NR4A2, NRCAM, NREP, NRXN3, NSG1, NSG2, NT5C3B, NTN4, NUDT1, NUDT14, NUTF2, NXPH1, NYAP2, NYNRIN, OAZ2, OGG1, OLFM2, OPRD1, OPTN, OR2L3, OR3A3, OR51D1, OS9, OSBPL7, OTOA, OTOG, P2RY12, P2RY13, P3H1, PABIR1, PACSIN1, PAH, PAK3, PALM3, PAM, PANX1, PAPOLG, PAPPA2, PAPSS1, PBRM1, PCCA, PCDH1, PCDH12, PCDH17, PCDHA10, PCDHA11, PCDHA2, PCDHA3, PCDHA4, PCDHA5, PCDHA9, PCDHB10, PCDHB11, PCDHB12, PCDHB14, PCDHB15, PCDHB3, PCDHB4, PCDHB7, PCDHGA1, PCDHGA12, PCDHGA2, PCDHGA9, PCDHGC3, PCK2, PCTP, PDE1A, PDE4DIP, PDE6C, PDGFD, PDLIM1, PDP1, PDZK1, PDZRN4, PENK, PFN2, PGAP6, PGPEP1, PHACTR4, PHB1, PHETA1, PHF23, PHKA2, PI4KA, PIGM, PIK3CD, PIK3R3, PILRA, PIP5K1B, PLA2G10, PLA2G15, PLA2G1B, PLA2G6, PLA2R1, PLBD2, PLCD1, PLCL1, PLCXD2, PLEKHG5, PLET1, PLK3, PLLP, PLP2, PLPP5, PLS3, PLXNA2, PLXNA3, PLXNA4, PLXNB1, PNPLA7, POLB, POLR2M, POLR3B, POP4, POPDC2, POU3F2, POU3F4, POU4F1, PPA2, PPFIBP2, PPM1L, PPM1N, PPP1R12C, PPP1R14B, PPP1R1B, PPP1R3B, PPP2R5D, PRAF2, PRDX2, PRICKLE1, PRKCD, PRKD1, PRKX, PRLHR, PROSER1, PRR14, PRR36, PRRG1, PRSS27, PRSS3, PRXL2B, PSMB4, PSMB5, PSMB6, PSMC5, PSPN, PTBP3, PTPRS, PUS3, PXYLP1, QSOX1, R3HCC1, RAB11FIP1, RAB1B, RAB30, RAB33A, RAB34, RAB3A, RAB3D, RAB3IP, RAG2, RAI2, RALY, RAP1GAP2, RAP2B, RAPGEFL1, RASD2, RASL10A, RBBP5, RBFOX3, RBM18, RBM22, RBM44, RBM47, RBM7, RBP1, RCAN1, RCBTB1, RCE1, RCOR2, RECK, RERE, RFK, RGPD3, RGPD4, RIC8B, RIIAD1, RIOX1, RIPOR2, RLIG1, RMC1, RND2, RND3, RNF103, RNF122, RNF123, RNF208, RNF24, RNF38, ROR2, RPAIN, RPL11, RPL37A, RPL38, RPL6, RPL7A, RPP38, RPS15A, RPS21, RPS23, RPS27, RPS28, RPS29, RPS3A, RPS6KA4, RTL1, RTL10, RTL5, RTRAF, RUNDC3A, RUNX1T1, RYBP, S100G, SACS, SAMD5, SANBR, SAP30, SAP30L, SARM1, SASH1, SATB1, SBDS, SBSPON, SCAF1, SCD5, SCEL, SCHIP1, SCML2, SCN9A, SCRT1, SDE2, SEMA6C, SEMA6D, SENP7, SEPTIN5, SEPTIN6, SERINC2, SERPINB8, SESN1, SESTD1, SETD9, SEZ6, SF3B6, SGCB, SH2D3C, SH2D4B, SH2D7, SH3BGRL3, SH3BP4, SH3BP5L, SH3GLB1, SHB, SHKBP1, SHLD3, SIAH3, SIPA1, SIRT7, SLA2, SLAIN1, SLC10A1, SLC13A4, SLC16A13, SLC24A1, SLC24A5, SLC25A1, SLC25A19, SLC25A6, SLC32A1, SLC35B4, SLC36A1, SLC38A1, SLC38A12, SLC4A4, SLC4A7, SLC4A9, SLC5A11, SLC6A6, SLC9A4, SLCO4C1, SMARCA5, SMDT1, SMOX, SMPD3, SNAPC2, SNRK, SNURF, SNX11, SNX30, SOCS3, SOS2, SOX1, SOX11, SOX4, SOX6, SP9, SPATA12, SPATA9, SPINK9, SPMIP4, SPOCK1, SPOPL, SRI, SRRM3, SRRM4, SS18L1, SSR2, SSR4, SST, ST18, ST6GAL2, ST6GALNAC5, ST7, ST8SIA2, ST8SIA4, ST8SIA5, STARD7, STK10, STK38, STMN1, STMN2, STMN3, STMP1, STX2, STXBP5, STXBP5L, SUB1, SUMO2, SVBP, SVOP, SYAP1, TAC3, TAF5L, TAGLN3, TANGO2, TANK, TAPBPL, TAX1BP3, TBC1D10B, TBC1D16, TBC1D24, TBC1D3L, TCF3, TCF4, TCP1, TDG, TDRD5, TEAD2, TEK, TEN1, TET2, TEX52, TFAP2E, TFIP11, TFPT, THSD7B, TIA1, TIAM1, TIAM2, TIGD3, TIMM10, TLCD3B, TLE2, TLE5, TLE6, TM6SF1, TMEFF1, TMEM106B, TMEM108, TMEM121B, TMEM123, TMEM131L, TMEM169, TMEM181, TMEM255A, TMEM255B, TMEM81, TMEM86B, TMPRSS11D, TMSB15A, TMSB4X, TNFAIP1, TNFAIP2, TNFRSF21, TNFRSF25, TNFSF13B, TNK1, TOX, TOX2, TP53I3, TP53INP1, TP53INP2, TPGS2, TPPP, TPT1, TRAF4, TREH, TRIM13, TRIM35, TRIM36, TRIM58, TRIM61, TRIOBP, TRIQK, TRMO, TRPC5, TSGA13, TSHZ3, TSPAN16, TSPAN17, TTC21B, TUBA1A, TUBB2B, TUBB3, TUBB4A, TVP23B, TWIST1, TYR, UBE2B, UBE2E1, UBE2E2, UBE2L6, UBE2Q2, UBXN1, UCP1, UCP3, UGDH, UNC13B, UPK3BL2, UQCRFS1, USP32, USP35, UXT, VAT1, VDAC1, VPS13C, VSTM5, VTA1, WDR44, WDR86, XKR4, YAF2, YY2, ZBTB2, ZBTB46, ZC3H10, ZDHHC3, ZEB2, ZFTA, ZFYVE1, ZHX2, ZKSCAN2, ZKSCAN3, ZMAT2, ZMAT4, ZNF117, ZNF135, ZNF177, ZNF184, ZNF189, ZNF2, ZNF208, ZNF221, ZNF225, ZNF254, ZNF286A, ZNF33B, ZNF358, ZNF385A, ZNF391, ZNF408, ZNF428, ZNF431, ZNF436, ZNF449, ZNF470, ZNF48, ZNF480, ZNF486, ZNF525, ZNF536, ZNF556, ZNF578, ZNF581, ZNF582, ZNF600, ZNF618, ZNF620, ZNF627, ZNF628, ZNF649, ZNF664, ZNF675, ZNF680, ZNF69, ZNF691, ZNF697, ZNF699, ZNF708, ZNF71, ZNF737, ZNF761, ZNF763, ZNF764, ZNF778, ZNF787, ZNF8, ZNF813, ZNF878, ZNHIT2, ZPLD1, ZSCAN16, ZSCAN9, ZSWIM3, ZSWIM4, ZSWIM5, ZWILCH
